Source: Rummagene, which extracts columns of genes from supplementary tables. Genes are given as human symbols even where the study used another organism, and not in the table's order.

Genes (356): IQGAP1, ITGB1, SKP1, LAMC1, CRELD1, HMOX2, HYOU1, KRT76, ABCC1, FKBP8, EMD, SF3B3, CPT1C, SRPRB, PEAK1, KIDINS220, TMEM214, TECR, SPARC, ARL6IP5, TYW1, WLS, SMYD4, TMCC1, SEC22B, GSN, CCPG1, BNIP1, NF2, DOCK7, PBXIP1, MYO3A, RAB6B, CDC37, NECTIN2, HM13, SEC61B, SPCS3, UBE2J1, TMEM209, CALR, PDAP1, PPID, MESD, CAMLG, PDGFRA, GNG12, BASP1, P3H2, KCNQ1, CLU, MANF, DSG2, AMFR, STX2, ABCC4, FLOT1, BCAP31, ANKMY2, YKT6, VAPA, STIP1, SPCS2, PPIB, ANO6, PDGFRB, IGF2R, SLC33A1, KCNG2, SLC1A5, DNAJC16, GLIPR2, SLC6A6, TMX1, DTNA, AQP1, MOB1A, CYP1B1, AAAS, LAMB2, CRELD2, APC, DNAJA1, JPH2, AUP1, GGA3, TULP3, ESYT1, COL1A1, BGN, SYAP1, SREBF2, DNAJA2, CDC42BPB, CRCP, UGGT2, ADD3, PI4KA, EFR3A, WARS1, STBD1, STX18, PDIA4, BCAS3, SEPTIN7, ST13, EPB41L2, ATP13A1, RPSA, CALU, OSMR, PGRMC2, LBR, LPCAT1, STX5, EHD3, EMC7, DNAJC3, BAIAP2L1, H1-0, ZDHHC5, SLC3A2, USE1, POGLUT1, FARP1, SGCG, HSP90AB1, ANKLE2, SASH1, EHD2, BAG2, RICTOR, TMEM161A, CDC42EP1, EPB41L3, LMAN1, ARF4, RUVBL2, DNAJB12, TTC4, VLDLR, PTGIS, AIP, GJA1, UBL4A, NUDCD3, ARF6, VPS13D, CDKAL1, SMTN, PALM, DNAJB4, MYOF, PSMD1, RAB3GAP2, COL14A1, EGFR, SLC12A4, RAB34, EPB41, ISG15, MARCKS, AKAP12, USP19, ANO10, SMPD4, CCDC102A, EHBP1, PGRMC1, PLXNA1, PKN2, ZC3HAV1, PTK7, ADCY6, FLRT2, DEPDC7, PPP1R3A, SGPL1, NENF, DNAJC7, PLSCR4, GPR176, GPX7, SNAP23, CYP51A1, MIA3, MACO1, ACSL5, NDC1, SRPRA, JAM3, PSMC3, UBXN4, STX4, RAB23, MCAM, GLO1, STT3A, SLC9A1, NCAM1, TTC1, SUN1, HSPA5, RASA3, PTPN1, LAMB1, CNPY3, TRPM7, SEPTIN4, SNTB2, PSMC2, WFS1, CACYBP, ITGA9, MICAL2, NUDCD2, SCFD1, RAB7A, UNC45A, PHACTR4, HSPA2, SOAT1, STUB1, SLC15A2, P4HB, VPS26C, CHORDC1, POR, AFG2A, ARFGAP2, TBC1D2B, TMED10, SYNE2, STIM1, FBXO6, FNDC3A, COL1A2, GNA12, MARCKSL1, ACSL3, VEZT, NIBAN2, STEAP2, RPL19, HSP90B1, ARAF, EHD1, CNPY4, XPR1, SNX13, TTC17, PREB, ADCY5, PDIA6, HMGCR, ADD1, SLC12A7, RPS23, MX1, RPL3, GAB1, SH3BP4, RAI14, CDC42EP4, SEPTIN8, ESYT2, DDRGK1, JAG1, POPDC1, TOMM34, TMX2, GANAB, VCP, EPB41L4B, GPAA1, FKBP4, FADS3, PLSCR3, MYO6, LRRC59, LRRC4B, CANX, CDK5RAP3, SCD5, RPS27A, PAM, SRL, GPC4, STT3B, DAG1, THBS1, REEP5, RPAP3, KRT6C, DLG1, CDC42EP2, ITPR1, TACC1, PSMD2, EFNB3, ALDH3A2, BSG, MCL1, ROR2, PARVA, TBC1D8, AFDN, RCN1, SAR1A, PAWR, SAR1B, RPS27, EFNB1, UNC5B, ERLEC1, SURF4, TTC9C, ATP7A, OS9, SNAP29, MXRA7, AKAP5, SACM1L, RAB8A, PRKCSH, CISD2, SLK, POPDC2, CASQ2, EIF4A2, CLPTM1, CKAP4, SEC24B, SLC7A5, RPN1, PLCB4, CXADR, GPX8, CTNND1, RCN3, NIBAN1, ERBIN, NUDC, UGGT1, RPL28, ICAM1, SIRT2, BET1, FKBP7, EPHX1, RASAL2, EPB41L1, SUGT1, ERO1A, PTPN3, POGLUT3
Column: mmc1.xlsx-Sheet1-Unnamed_1

Genes (250): RPS23, CDC37, USP19, SPCS3, POR, RASAL2, STXBP3, ALDOA, OS9, TMX1, ANKLE2, ADCY5, ZDHHC5, RPS27, DNAJB4, LGR4, TGOLN2, EPB41L2, SUGT1, PGRMC1, STIP1, KRT19, H1-0, DNAJC3, BET1, MCAM, DAG1, FUCA1, YWHAG, SNTB2, TMEM51, NUDC, POGLUT1, DEPDC7, SLC38A2, SLC3A2, MICAL2, PLSCR3, LRRC4B, TMCC1, CALR, CCDC47, EPB41L3, CYP51A1, MTARC2, GSN, PHACTR4, CLPTM1, CNPY4, MIA3, PEAK1, FARP1, PRDX4, ST13, PSMC3, DNAJA1, VAMP2, ACTR3, CAMLG, PTGIS, STX5, PRKCSH, BSG, EMC7, CACYBP, DLG1, PPIB, CDC42EP1, CTSD, GPC4, SH3BP4, GPHRB, DNAJC7, RICTOR, TMEM209, TMED10, TTC9C, RASA3, BNIP1, TTC4, ACADS, SEPTIN4, NIBAN2, HMGCR, RPS27A, AIP, DTNA, STUB1, ANO10, CALU, SCFD1, CASQ2, FLOT1, VEZT, PPP2R2B, GNA12, USE1, ADCY6, SERPINB9, SLC33A1, STBD1, ISG15, SLC20A2, BAG2, MCL1, PDIA4, LARS1, CRELD1, SOAT1, DSG2, ABHD2, P4HB, NAP1L4, ATP1B1, CNPY3, ERLEC1, LBR, RPAP3, WFS1, TTC17, ARAF, PGRMC2, FKBP7, ACTR2, PAM, HSPA1L, PI4KA, HSP90AB1, TBC1D8, STIM1, MX1, MYOG, ATP13A1, COL1A1, SLC12A4, SEC61B, STAM, OSMR, CISD2, SAR1B, PTPN1, LAMC1, EMD, EPB41, P3H2, LMAN1, TMX2, DNAJC16, PSMD1, SPCS2, KCNQ1, APC, SMPD2, CALM1, BCAP31, FLRT2, EPB41L4B, FNDC3A, GPX7, NCAM1, KIDINS220, FBXO6, NENF, EVPL, PPID, ENO3, RAB21, KIF5C, PSMC2, XPR1, SLC12A7, IDE, SAR1A, SEMA5A, ROR2, NDC1, CLU, SRSF5, SGCG, YKT6, H1-4, STT3B, ZC3HAV1, ICAM1, VCP, SLC6A6, WARS1, POGLUT3, UNC5B, ERO1A, POPDC2, AUP1, NUDCD2, LAMB2, VAPA, TMEM161A, PBXIP1, EFR3A, FLT4, PLXNA1, EPB41L1, PACS2, EIF2B1, CKAP4, GPAA1, GPRIN3, GLO1, NF2, PDGFRB, ANKMY2, UGGT1, WLS, SRL, UBL4A, SGPL1, LRP1, CSN3, SREBF2, STXBP6, REEP5, CYP1B1, SNAP23, RAB32, ARL6IP5, HM13, LRRC59, SPEG, HYOU1, GJA1, NUDCD3, SRPRA, DDRGK1, FKBP8, LCK, HSPA2, GANAB, JPH2, TTC1, PTPN11, PDGFRA, KRT8, ARF6, CANX, IGF2R, UBXN4, SLC15A2, TECR, PPP1R3A, YWHAE, DNAJB12
Column: mmc1.xlsx-Sheet1-Unnamed_10

Genes (155): RASA3, KIDINS220, ARL8B, PGRMC2, LCK, UBA1, CISD2, IQGAP1, ADCY9, ACADVL, GAB1, DAAM1, RPS27, BAIAP2L1, NIBAN2, ATP7A, PALM, SNTA1, DLD, SDHB, ESYT2, ETFB, DSG2, CXADR, METAP1, EPB41L3, STXBP3, ERO1A, VAMP2, RAB7A, CPT2, ETFDH, PLXNA1, RAB13, PI4KA, LRRC4B, HDAC1, ESYT1, LARS1, ERBIN, SACM1L, RAB11A, RPS23, PSMD9, SPEG, CTNND1, EHD1, ICAM1, ALDOA, FNDC3B, ACADM, HK3, ACOT2, GNA12, MYH4, SCRIB, ATAD3A, GNAO1, PHACTR4, IDH3G, KRT8, ACADS, CORO1A, RBPJ, SH3BP4, JAM3, SLC9A1, RAB10, NUDCD2, YKT6, MCAM, EPB41, GPX1, STAM, GJA1, GFPT2, ECI2, SLC3A2, GLUD1, FLRT2, CRAT, ANXA11, SDHA, ADA, PDGFRB, STX4, PTK7, LGR4, NDUFS1, PLD3, ANK3, SERPINB9, CSPG4, KRT17, EHD3, ANXA4, SEPTIN4, DTNA, EFR3A, RAC2, FARP1, RPSA, AKAP12, SNX3, RAB8A, JPH2, ETFA, OSMR, ZC3HAV1, RRAS, DOCK8, DLG1, SEPTIN8, ROR2, NNT, LYN, ATP9A, BASP1, CILK1, ACTR2, BCAT2, PTPN1, BSG, RUVBL2, RAB12, ITGA9, PGD, NF2, LONP1, ACBD3, SNAP23, KIF20A, ANXA7, ST13, UBXN4, KCNQ1, SEPTIN7, FLOT1, PLSCR3, UNC5B, HINT2, DAG1, AKAP5, MARCKSL1, POLR2A, IVD, AFG3L2, EPB41L2, PDS5A, PFN1, ADD3, ACADL, AQP1, SNTB2, SLC12A7
Column: mmc1.xlsx-Sheet1-Unnamed_19

Genes (6): ADCY6, POPDC2, EPB41L2, STIM1, PAM, ANKMY2
Column: mmc1.xlsx-Sheet1-Unnamed_28

Genes (10): ADCY9, CXADR, AKAP5, STX4, ANKMY2, ANXA4, ESYT2, RAC2, ESYT1, EPB41L2
Column: mmc1.xlsx-Sheet1-Unnamed_29

Genes (119): HYOU1, DNAJB12, GNB4, PSMA2, ATP5MG, TECR, IMMT, TIMM21, OASL, PSMB5, DNAJB1, ATP1A1, PSMA6, BAG2, SRPRB, ATAD3A, PSMC3, TMEM33, RPN1, PSMD6, PSMD7, RPL13A, EMD, STUB1, MAGT1, SPCS3, BAG3, RHOT1, SUN2, PSMC6, GJA1, PSMD13, HSPA8, SEC61A1, H1-0, PLN, RPL7, DDOST, PSMC5, PSMC2, CANX, VCP, PSMD1, UQCRQ, DNAJA2, ISG15, TIMM50, ADCY6, PSMD4, IGF2R, VDAC2, PSMB4, FAF2, CTNNA1, PDIA6, PDIA3, PSMD2, PSMB2, HSPA1L, ATP2A2, PSMD11, CPT1A, HSP90B1, SLC8A1, PSMB1, PSMC1, SQOR, RCN2, VAPA, DNAJA3, DNAJB2, RPL18, PSMD8, DNAJB4, DNAJB11, SURF4, HSPA5, HSPA4, LMNB1, DNAJC16, ALDH3A2, SERPINH1, HNRNPF, SEC22B, PSMD14, DNAJA1, FKBP8, RPL32, PSMA4, ARL1, DNAJC3, TMED10, COPA, DNAJC7, CKAP4, HSPH1, PSMD12, AMFR, KCNG2, PSMA1, ANKMY2, PSMD3, HSPA2, SSR4, RPL3, PSMC4, ITGB1, CYP1B1, RPL19, DNAJB5, ATP5PF, PSEN2, CALU, SEC61B, HSPB8, RPS27A, PSMA7, RPN2, NDUFA9
Column: mmc2.xlsx-Sheet1-Unnamed_1

Genes (99): ISG15, LMNB1, BAG3, DNAJB5, SEC61A1, ATAD3A, TIMM50, RPL3, PSMD2, NNT, PSMD6, RPL4, TMED10, RPL18, STUB1, TIMM21, CYP1B1, PSMD11, DNAJB2, SEC22B, DNAJB4, PSMD14, PSMC6, EMD, HSPA8, PSMC2, PSMC4, COX5A, COX4I1, CANX, ITGB1, CASQ2, SEC61A2, SQOR, NDUFA9, RPL32, PSMA2, VDAC2, PSMD12, RPL13A, PSMA6, IPO4, JPH2, TMEM33, CKAP4, DNAJA1, TMEM11, ADCY5, VCP, PSMD1, DNAJA2, HSPH1, PSMC5, PSMA7, RPN1, ATP5PF, RPL7, PSMA1, IMMT, PSMD7, SLC8A1, MACF1, PSMC3, ATP2A2, TMX3, TMEM201, STT3A, RPN2, OASL, SSR4, PSEN2, ATP1A1, DNAJA3, HNRNPUL2, ANKMY2, MYL12B, HSPA2, FKBP8, DNAJA4, RCN2, PSMC1, CPT1A, HSPA1L, HSPA5, C1QBP, DDX3X, PSMD3, PRMT1, ATP5F1D, HNRNPF, STX12, DNAJB12, RYR2, ATP5MG, IGF2R, MRPS35, DNAJB1, PSMD13, DECR1
Column: mmc2.xlsx-Sheet1-Unnamed_8

Genes (112): PSMD6, PDIA6, FKBP8, PSMC6, COX5A, STUB1, STT3A, PSMC5, MX2, GJA1, RPL19, ATP2A2, DNAJB2, MT-CO2, TMED2, RCN1, SEC61A2, EMD, ITGB1, TMED10, HSP90B1, PXYLP1, DAG1, HSPB8, ATP1A1, HSPA2, SURF4, IMMT, XPR1, CHCHD3, DAD1, ATP5MG, PKP2, RPS27A, SEC61B, BAG3, PTGIS, HSPH1, PSMD1, ADCY5, RPN1, CLU, TAPBP, LMNB1, TIMM50, SSR4, PON2, CPT1A, RALA, CTNND1, TMEM33, JUP, PSMC2, CALU, TECR, KDELR2, MMP14, NINJ1, LDLR, ARF4, MAP1LC3B, PDIA3, CKAP4, VDAC3, DNAJA1, H1-0, VDAC1, ALDH3A2, TRAM1, COX7A2, SLC3A2, PAM, PSMC4, CYP1B1, RCN2, CDIPT, FN1, ATP5PF, DNAJB4, P4HB, PSMD2, HSPA4, ATP1B1, RPL14, SLC39A7, SLC33A1, IGF2R, ANKMY2, RRAS, HSPA1L, SEC61A1, TUBA1A, RPN2, DNAJB12, FAF2, CTNNA1, COX4I1, DDOST, VDAC2, ARL1, HSPA5, SLC8A1, BSG, CANX, PSMD13, PSMD3, HNRNPF, DNAJA2, RAB6A, RCN3, RHOT1, SQOR
Column: mmc2.xlsx-Sheet1-Unnamed_15

Genes (16): CKAP4, HSPB8, ARF4, GJA1, SEC61B, COX7A2, CANX, EMD, ADCY9, PXYLP1, ATP2A2, FKBP8, RPN2, RAB6A, RPN1, ANKMY2
Column: mmc2.xlsx-Sheet1-Unnamed_23

Paper: PMC12446771
